Paper: PMC6927193
Gene lists read by software from the paper's tables and supplementary files (Rummagene). Names were converted to human gene symbols, whatever the organism studied; row order is not kept.

Column: 12943_2019_1119_MOESM3_ESM.xlsx-Sheet1-Gene_symbol
Caption: was isolated for qPCR analysis. Quantitative PCR primers sequence are listed in Additional file **3**  Additional file 3: Table S1. Sequence of primers used in this study
Genes (6): YTHDF2, CTNNB1, WTAP, FTO, GAPDH, METTL3

Column: 12943_2019_1119_MOESM4_ESM.xlsx-Sheet1-Antibody
Caption: Germany. The homogenate was then centrifuged at 12,000 × rpm for 20 mins at **4**  Additional file 4: Table S2. Antibodies used in this study
Genes (6): METTL3, TCF4, GAPDH, FTO, YTHDF2, WTAP
